Paper: PMC9392771 (part 2 of 2)
Gene lists read by software from the paper's tables and supplementary files (Rummagene). Names were converted to human gene symbols, whatever the organism studied; row order is not kept.

Column: 42003_2022_3796_MOESM9_ESM.xlsx-Supplementary_Data_6-Unnamed_1
Caption: stability that occurs as tumour stage or grade increases. We identified a total of 19**6**  Supplementary Data 6
Genes (2244): TP53, DTL, ERCC8, CLASP2, CDK15, SLC25A3, DRG2, CLDN2, SERPINF1, FXYD7, CRABP1, LY75-CD302, MAGEC1, ZNF174, CNTN2, GRM5, LYZL1, UNC93A, CRYBB3, NCMAP, OXCT1, IKBKG, SYN2, PPP1R2, LGALS12, MED25, MED12L, PREPL, SLC22A16, MAP3K7, NOPCHAP1, EFNA3, UGT1A10, GLB1, LPXN, CLIC5, MAP3K14, USP34, MRNIP, JMJD4, KRT83, PTPRR, KLHL15, CHRNA3, ENTPD3, BMP8B, FMNL1, CIMIP2C, CCDC181, LYST, XRCC3, SEPTIN14, SNF8, MYPN, SLC25A26, TEX101, FLG, WDCP, NEFH, MRPL50, OXSM, DACT3, COL9A3, MCMDC2, LAMB1, UCMA, EIF1AY, POLR3C, PLA2G10, GABRA3, DNAH3, SH2D4A, ZNF483, INTS8, VAC14, VAMP1, LBX2, CDX2, ADIPOR2, ARG2, SLC6A11, SV2C, ZNF671, SARNP, HAPLN1, CNOT1, PIP5K1C, ZNF714, RAD51, DRC2, CD27, NUPR2, CCL13, SSC5D, PCCB, RASSF3, TIMCC, DIPK1A, ITGAE, EMC6, NAA16, ESYT3, ZNF878, VWC2L, ZNF574, ANKFN1, FANCA, CNGB1, EXOC3L1, GLUD1, LIN28A, CSTF2, HABP2, BECN1, FRMPD1, ZNF780A, CDKN2AIP, SNX11, DNAJC9, PC, SERINC4, ASAH1, MARF1, DGUOK, ZBTB8A, LAX1, EMSY, STX1B, PLCL2, TOP1MT, ACTN3, FIZ1, HNRNPM, RASGEF1B, ENG, HABP4, FDXACB1, STX18, RMC1, PRLR, GABRA4, ONECUT3, PYGB, PRKAA2, NPR2, GP1BA, GABRB2, SLC7A14, COL6A6, ZCCHC12, NFX1, ABCA12, HOXC9, CCR1, ADAMTS16, TCF7, PADI2, ABCC12, CNIH3, ABCC11, RFPL1, AXDND1, AP2S1, TBC1D24, MIB1, NHLH1, FEM1B, SLC9C1, CENPA, TYW1, TMEM201, INTS10, CLEC16A, ZNF709, APOB, HTR3E, CSNK1E, FMO1, TENT5B, SEMA3E, ZNF560, KIF21B, DPYS, SERPINA12, ATP6V0D2, TIPE3, CARNMT1, SRL, SCAMP1, PALLD, PLG, NOP14, CCDC60, IMMP1L, KPNA6, GRIN3B, CEP128, DIPK1B, NOP16, CRYGS, ATP7B, EYA1, FGF19, TTC36, NISCH, TEX10, RHBG, MRPS25, SMARCAL1, ETV4, MAST4, HYI, RBPMS, GPR139, KIF7, SMAP1, CPLX2, MYOZ3, PRSS41, PCDHA6, TRIM44, DNAJC15, GEMIN2, HRNR, G6PC1, DPM1, F8, TMEM35A, FSD2, CLSTN3, FAM25C, PMP2, GAS7, EMILIN3, KIF27, CCAR2, MAP6D1, SACK1D, MFSD11, KNG1, SAMHD1, SCYL3, VPS26C, CRACDL, KLHL42, ATCAY, AQP9, WNT2B, CENPC, LY75, CTNS, SPINK4, DZIP1, COLGALT2, MEIOB, HSD17B3, TNS2, ZFC3H1, PCBP2, BCAS4, KPNA4, GUCA1A, ZNF768, CEPT1, MAPKAP1, FBXO25, ZPR1, HPS3, VTA1, RYR1, CRABP2, KCNK10, CHGA, DSCAML1, GMPR2, DOCK6, CFAP77, NUDT19, RBM15, POFUT3, UBE4B, YWHAG, MPV17, ZNF611, BNIP3L, CCDC158, CD48, LSM14A, CACTIN, SYT16, WDR72, PSORS1C1, GZMK, SRGN, PKLR, UPK1B, BBS1, RTN4RL1, DUOX1, LRRTM1, GPR160, NEK10, CCDC126, DEPP1, TAF9B, SPOCK3, SEMA4G, SVIL, EFCAB14, COA5, SLC12A5, DTD1, NR5A2, SHE, SLC5A11, FOXO3, CCL28, HMG20A, ANKS1B, HERC1, NME9, ZNF829, PPARD, ARHGAP31, TEKT2, TTC13, UBAP2, EPHX1, NCF4, RLBP1, C5orf34, STAB2, CEL, TSHR, CHRNE, PCDHAC1, IRF2BP2, TJP2, OPRD1, PDE5A, PAQR6, RAB38, BMP8A, NPRL3, ODAD2, TBC1D9B, ACSBG2, CYB5R2, BCL2L2-PABPN1, UBE2S, AP4E1, TP73, WFS1, DSC1, ATP2A1, VRK2, DUOXA2, PGAM2, PODNL1, ATG16L1, CACNG7, RHOQ, KAT5, DPY19L4, ULBP1, TBC1D3B, RCC1, C5orf22, SPATA21, STOX1, LMNB1, GPATCH8, CR2, KCNK3, IRF1, WIPF2, HTR4, ART3, BRIP1, RSPO4, TEX29, NOSTRIN, ARNT2, DYNC1H1, EDAR, CHRNB3, FANCD2, CDH2, SLFNL1, PLEKHG6, MUC5B, CRLF3, MMP9, DCLRE1C, NKAIN1, TAF5, MEIOC, CFAP20DC, STX3, IL17RD, ADORA2B, C1QL4, CFAP73, BUB1B, RBM20, GPRIN1, CFAP100, TMEM132B, TYSND1, SNX22, SCML2, METTL9, PPP1R18, ZNF670, C2orf69, IL24, GOLGA8B, TMC3, TMPRSS9, SLC24A2, FAM163A, RPTOR, AIRE, APBA1, TMEM62, VPREB3, CMKLR2, SEC14L6, RNF135, HDAC7, TUBA3D, USP28, SLC6A18, PRAF2, ZFAT, SRRM4, HECW2, ERICH5, DHFR, ANGPTL1, MSRB2, WBP2NL, TUBA3C, GATB, THBS3, NDRG3, SHISA3, CMYA5, ZNF627, C16orf96, FCGR1A, CIMAP2, BORCS5, NFE2L3, TNRC6A, NASP, COX15, DARS2, MACROH2A2, ZNF276, FGF2, SYP, PLD5, GCM1, ANO10, ALKAL1, PIP5K1B, CDK4, FSD1L, SH3GL2, HSD17B13, EGFLAM, POU4F2, TCF25, XK, CCDC18, BRINP1, GTF3A, G6PD, GNAZ, CACNB2, E2F3, CKMT2, MFSD12, TMEM230, RABIF, SLC39A10, TVP23A, BACE1, BCKDHA, ABCG5, PRRT3, CRB2, CDC27, GLE1, SYNE2, NXPH3, RAB31, WNT8B, C19orf38, PGM2L1, MASTL, CCDC73, TRAF6, DUSP29, TXNDC9, FBXO28, LRRC59, C8orf88, PLCXD3, GADD45B, RP9, ARL13B, CGAS, RFC5, PLD6, CDHR5, MMEL1, SSPN, DEPDC1B, PDK2, LXN, USP12, SRSF12, PSMB7, ACTMAP, IL18RAP, PRPS1, DOP1A, STRADB, TENT4B, SRPRB, CPNE4, WDR47, GLRA2, FGD5, PSG8, DCTN6, SMC1B, ASH1L, ZNF681, SFPQ, B4GALNT4, GDAP1L1, SPTBN4, ZBTB12, RNF17, ARLN, TNFRSF10C, A2ML1, TRO, C11orf87, NACC1, PLK1, ZDHHC18, RORA, UNC13B, SEMA6C, APMAP, ADAM12, KRT39, KRT2, CATSPERE, HROB, THAP2, CBX6, RNF41, ATP6V0A4, ZNG1B, CSNK1A1, BCCIP, RETSAT, GNB3, FOXN4, SCNN1B, MRPS30, RNF157, PNMA6A, MAMDC2, CNP, CHRFAM7A, KRT222, USP44, ZNF891, SEPTIN8, SLC16A8, INSYN2A, OAF, IFT140, TMEM88, FANCI, UBE2L3, SLC10A4, SLAMF8, SPTY2D1, COX8C, NEURL1, ZNF566, PDE6A, OTOA, FBXO46, CHID1, KRT85, TMEM41B, TIAM2, GLIS3, GJC3, RGS4, C4orf51, SLC8A1, ARL1, GPATCH1, PHYHIP, NUP133, ZNF35, RBFOX3, ADD2, MAGOH, SHC1, CYP1B1, SPICE1, DCST2, RNF34, GPM6B, MAP1LC3B2, IQGAP3, RAB1B, MPDU1, PIGV, CASQ1, PLAT, CACNG2, BHMT, SRPK3, ATP1B3, TACR2, DSG4, AVIL, CALHM2, PKD1L3, GRPEL2, SPATA16, BLTP3A, DECR1, UNC45B, NUDT11, DEPDC1, ULK4, ESCO2, CRB1, WSCD2, SHC4, EBF3, YARS2, ITSN2, GKAP1, USP6, ZNF250, WNT6, TACR3, ZC3H14, DPYSL5, NGB, THAP10, RNF8, TRIP4, TBC1D13, RSPH14, PKMYT1, EFCAB10, SOAT2, NSF, PSKH1, MARCHF1, RANBP3L, RASGEF1C, CA1, ARL8B, RADIL, CAMKV, KISS1, MYBL2, TMEM186, NWD2, ACRV1, NRM, MED19, ARHGAP11A, CFAP45, QRICH1, DNAJC5, CIDEA, CTNNBL1, VAMP3, FABP3, VPS33B, IL4I1, ADORA2A, GYS2, RAD54B, RBKS, ASB11, EVA1B, MTO1, CABIN1, FANCC, FGD6, KIF5C, PBRM1, C1orf105, ZNF16, VIT, PRR35, MTFR2, MGAM2, CCNYL1, GINS2, HFM1, VASN, SERINC3, UBQLN4, WDR41, MAGEA12, C1QTNF3, ASAH2, KCNAB1, NKRF, AVEN, ACAD11, SUSD6, SPAG1, PINX1, TONSL, HOXB9, TUBG2, UPF2, COXFA4, LGALS8, KCNK12, AMBN, TUBD1, GABARAPL2, RALGPS2, TBC1D22B, C2orf68, ACER1, PADI6, GABPB1, MAPK1, DNAJC16, GNAT2, ESR2, SYNPR, PPP2R5D, ZIM3, TSNAXIP1, ARHGAP26, DRC1, LIPC, MYOC, MEP1B, GNG13, CRTAC1, RBM27, DSG1, BMPR2, PDXDC1, SCIMP, THOC6, FBXO47, PDE6B, PDPN, KCNJ13, ZNF429, OVOL1, NDP, NUSAP1, PALS1, MRPL41, KCNJ5, PKD1L1, SLC19A3, VCPIP1, CENPN, CREBRF, PLEKHD1, RASAL2, IFT43, VAMP2, ISX, GDF1, SLC30A2, HNF4A, SUV39H2, ZNF398, TFAP2A, DAZAP2, TTC9, TRIM46, EVPL, CATSPERD, S100A1, NPAS1, DNMT3A, BFSP1, TRIP13, CA5A, ZNF773, DNAJC2, BTBD8, COL4A4, WNK3, C7, C8orf33, TIMP1, OPRK1, ARHGAP19, TXNDC2, MUC17, CAPN2, GPR65, KCNJ4, LPCAT2, TM4SF20, RPL22L1, SLC71A2, MFAP4, HS1BP3, TLCD4-RWDD3, CREB3L3, TRADD, LRRN4, GRHL3, GCNA, SHISA7, NAT14, KCTD13, LBX1, PLAC8, KLHL10, SEC14L1, CXCL17, DLGAP5, NOCT, EGLN1, ARL5A, COX20, NRTN, FANCL, CDC26, TMPRSS12, ALDH3B1, PSMC3IP, ERICH4, ZC3H12B, TXLNB, ORC1, GSDMB, KIF18B, CCNA2, PYY, CPNE1, FBP2, ELSPBP1, SFSWAP, PAFAH2, DEPDC5, VPS13B, DENND5A, SH3BGRL, TNK1, ANKRD45, PRPSAP1, BRWD1, SNRNP48, KIF5A, SSX1, TIMM23, TH, ZNF844, IQGAP2, FABP2, TAPBPL, CLCN6, SZT2, PDE4B, MPZ, PAIP2, INPP5F, CCDC33, TCAF1, MCM7, ORAI3, MTHFD1, NCAPG, LYPD4, CPT1C, ARSG, DQX1, HOXC11, DNAJB4, THAP7, GATA4, SOS2, MRPS16, GPD2, ZNF420, LDHC, PCNT, RIPPLY3, ZCCHC17, GORASP2, ZNF367, SSH2, WDR49, SAMD15, CCNC, PIGG, OTUD7B, GPSM1, YWHAH, COMMD1, SCRG1, CCDC170, ATP2B2, DYNLT5, OPN5, BBOF1, SYT14, GNE, APOLD1, SEC62, PVRIG, ORC6, CCL24, PPFIA3, DNAH7, CHIC1, TMEM151A, FGD1, ZNF91, AHRR, ARPC4-TTLL3, KRT10, DCPS, HTR5A, MLN, SRSF4, KRT9, CCNE2, NUBPL, DTWD2, MAN2B2, ERCC6L, CSF1R, ANAPC13, SCAF11, PACS2, HOXD11, ARMH3, DEXI, KCNJ14, KDM5B, PFDN1, TBX20, ZNF620, DRC9, SLC2A5, IPPK, PLPPR5, ZNF668, KAT8, ANKMY1, PYGM, PROCA1, ERP44, ASB14, NUDT13, GNL1, ZKSCAN1, STAT5A, UBTF, TUBB4A, ZKSCAN4, METTL3, NAALAD2, MAPT, LYPD2, SAPCD2, KCNT1, ZGPAT, EFCAB13, ELP3, PTPRN, ANKDD1A, CEP152, POMZP3, DCAF15, FN3KRP, SVIP, TUBGCP4, POLR2K, ALDOB, EIF2AK1, ITGA1, SEM1, CLEC4C, PAPOLA, CAPN9, STK35, LRRC66, CPAMD8, TAB1, AMMECR1, COL2A1, AK7, NPB, ARHGAP10, KRT34, ACTR1B, MINDY2, CUX2, ARID5A, FOXA2, DUXA, TBC1D15, HOXB13, CYP2C19, PIANP, CYYR1, CHRM5, RBM33, SEC14L3, IGSF23, CCER2, NLRP9, STAT5B, SARM1, OTUB2, NSD1, DMRTC2, SPDL1, RAB35, VPS37C, AP3S1, HEPHL1, DDX46, LAMB4, TRAF3IP3, GPATCH11, TSPAN12, UBE2K, GJA3, SRPX2, RUMY2, ASRGL1, CCT4, CFAP97D1, ENTREP2, ZNF264, KIF11, GRIN2C, ARG1, TRIM15, SACK1B, PXDNL, SPACA3, SLC7A10, SLC48A1, RHCG, EXOSC9, PRKAB1, SNU13, ZBTB8B, WDR55, MBD5, ERCC4, PTPRZ1, STX1A, KCNH4, PSMC1, SPPL3, PLD4, RPRD2, PLCH1, ABCG2, LYRM9, NUCKS1, SERPINC1, ART1, IL17RB, ALG14, CEP68, ICAM3, STK32B, MYOM3, SGK2, CAVIN4, TGIF2-RAB5IF, BBS5, MYOT, SLCO5A1, TSR2, ETV6, AKNAD1, GPER1, SPMAP2L, C22orf39, ALOXE3, RBM4B, WT1, SERF2, FBXL18, FXR2, TNFRSF13B, RASSF9, SLC12A7, BRI3BP, ERO1B, AFG1L, SLC31A1, HCCS, CCDC97, IQCF1, SLC2A2, ZFP64, PELI3, NPHS1, PGC, PIRT, MPND, GKN2, CNIH2, MBOAT7, SMARCE1, DIRAS2, GAD2, TMEM69, RABEP1, FGF14, REXO4, CDC25C, BRINP3, RAPH1, FIRRM, BAG2, AP3B2, ASB18, ZNF785, ZNF562, ZNF157, DCP2, TIGD3, ABTB2, SDR39U1, HSD3B1, ADH6, PPIE, VIL1, AK5, DPEP2NB, RAD54L, CPLX4, TAOK1, TRMT10C, ERI3, FEZF1, VSTM2L, EVI5, TRIM71, KAT14, CYFIP1, NUDT6, ZNF728, TBC1D12, FRMD5, OLAH, SKP2, CDSN, PCNP, STAR, OTP, CLPSL1, CTRB2, TSR1, MYH10, SAYSD1, KPNA7, WFDC8, YY1AP1, PPP2R1B, TM4SF19, GNPTG, PSMG2, TMEM31, MBNL3, LIPM, ALKAL2, NDUFB6, UBE2F, USP45, SLC5A10, LYPD5, CLGN, ZCCHC14, DLEC1, THAP8, PSG1, RIMS3, HADHB, PROKR2, GNG4, MNS1, PXDC1, ALOX12, RPL3L, HSPE1-MOB4, SVOPL, CBFA2T3, CASZ1, HOXB5, SLC25A15, NODAL, GPA33, ZBED4, ASTL, POLE2, DSTYK, SLCO1B1, ZFP41, AKR1D1, LAMA4, KIF20A, INO80E, TOPORS, RBP5, PI4K2B, ZNF791, FBXL12, CCM2, RAB33B, HAS3, TMED1, GXYLT2, ZFP90, SLC26A3, CEP295, RHBDD2, CAMK2B, VPS37A, STK33, NFATC3, KLHL14, DPEP3, TICRR, RNF168, C19orf44, RPGR, ZKSCAN3, SNX5, GRAMD1A, ZNF124, POLR1G, FSIP1, FGF7, LRRC55, ZNF132, POLR2H, MED1, RECQL, CEND1, CRNKL1, WASHC3, CPN1, LCE2A, OPN4, GDNF, ENDOU, VSX2, MRPL58, AGPAT5, TCF24, DRD1, PGRMC2, ACCSL, ALAS2, F5, CYFIP2, ARPIN-AP3S2, LCE2D, RDM1, ATL3, HOXC13, SVBP, SLC7A6, KCNB1, GALR2, RAB3GAP2, ADGRV1, C2CD3, SNRNP200, ANGPTL6, CHST6, CDH10, SCNN1A, GJC1, WDR35, BCAR3, THBS4, CDHR2, FAM186A, CAMK2N2, CHST4, THOC7, SMAD5, CBX2, CCDC92, IGF2BP3, CABP7, KLHL36, DENND11, CRX, GANC, LTAP1, RBL1, RPH3A, PLEKHG7, PUDP, NCOA3, INSRR, KRT71, NRXN2, PRIMPOL, CREB1, SLC13A4, ANK2, PTH, TMPRSS11D, ZNRD2, TPRKB, DKK4, MYCN, ZNF564, TGM4, BCL2L12, PEX10, RBM46, PRMT8, ZNF597, KHDC1, UNKL, CCL22, PBXIP1, ASCC2, ADGRF3, RANBP2, SCTR, HSF5, RAB37, AFG3L2, CMA1, FICD, TTN, KAZALD1, VPS26B, ATF5, PCDH20, FAM3D, RGS13, NUP58, RAB3IP, MTA3, PGM3, SLFN5, GPKOW, ITGAL, DHRS1, CTNNAL1, CRTAM, C1orf146, TNN, NWD1, PRMT2IP, CAPZA1, GDPD3, SPG11, MOSMO, ALMS1, NT5DC1, UNC5D, CNTNAP5, C1orf94, RAMP1, PPID, SLC13A5, FNTA, TBCD, RGS19, KLHL1, CCDC146, TPD52L2, FAM185A, PLA1A, IGSF22, SLC9A3, PPP2R2C, GAL3ST3, TMEM190, MED28, MXRA8, TLCD3B, SLA, MOGAT1, STRA8, SLC15A1, ARHGAP21, PABPN1L, UBAP1, LYPD1, CD22, LORICRIN, DCDC1, TEX48, RBFOX2, MAN1B1, CENATAC, SHROOM2, SNTG2, LRRC3B, GNG7, PTX3, ZNF747, DMRTB1, IQSEC3, PGCKA1, EIF3J, MYO5C, DLG4, CDCA8, PLPPR3, ADGRG2, NLRP12, MED20, ATP5IF1, ANGPT2, ZSWIM1, SYT11, LCK, ZNF253, NFRKB, BORA, ZNF99, BUD13, PLN, RGL4, GDF7, KIF4A, HECTD2, CEP85L, KCNJ10, SCN11A, INS-IGF2, ANKRD27, NMT2, KLHL11, EPHB2, FOXA3, CNGB3, FANCD2OS, TTC27, NUP210L, GOLM1, ADAP2, FOXK1, POLDIP2, TFB1M, IGLON5, ERGIC1, NCAPD3, SPC25, LEP, STX17, FKBP7, SMAP2, KLKB1, ACTL6B, SLC3A1, KLHL4, STRADA, SLC37A1, PIP4K2C, USP9Y, NUTM1, SCGB3A2, ITGAM, C10orf90, TMEFF2, CEBPZ, CARM1, KIAA0232, ADH5, CHAMP1, LIFR, RTF2, NME7, PITHD1, TSACC, DNM3, MAP3K15, MTF1, MCM10, KRT79, ZUP1, TSEN15, MRPL22, PPM1F, MTG2, FRZB, MCUB, COPG2, NLRP11, TDRD10, AMY2B, CDC45, KRT32, GFRA3, NID2, CYP4F2, ZNF543, GLIPR1, LARP4, CHAC2, ZNF578, COX4I2, ZNF460, SLC25A34, HORMAD2, ESPN, RGMB, KLF3, NOTCH1, GPN1, SOX30, MLLT11, CFAP52, GABBR2, HSDL2, WNK4, SEPTIN3, SLC8A2, SLC22A9, DUSP16, PLA2G4E, CRKL, KCTD2, COL4A3, DMP1, ZFP30, SYN1, GRIN2B, MCM2, ZNF143, FBXO40, SPAG5, HNRNPDL, TSPAN10, MELTF, BTN1A1, TNFRSF13C, CACNA1S, DBNDD2, EVI2A, RAB2B, SPSB3, ZNF519, HEBP1, ZBTB22, PPP1R15A, SNRNP27, DSC2, NEDD8-MDP1, QTGAL, DHX32, RNGTT, DENND1C, DAP, ZYG11A, SIN3A, XPO5, GUCA1C, SLC16A13, TNFSF8, FBXO45, NINJ1, POC1A, L3MBTL2, PRDM2, PRKAR1A, ARL6IP1, EDC3, RSPH4A, RBX1, PEX14, NOA1, MPL, RBPJ, LMBRD2, ARL13A, ZNF341, LIPE, UBE2V2, NCAPD2, CLDN19, LIN9, TLDC2, NFKBIZ, WDR76, PCDHAC2, PTPN4, ZNF527, REC8, CSE1L, YRDC, E2F7, ESR1, SP7, TMPRSS11F, RUMY4, EBF2, MGAT5B, ETFBKMT, SGCA, ZBTB5, CEP104, FAM161B, NDUFAF5, ZFPM2, PPP2R2D, TYMS, RASGRP3, MBNL1, GAPDHS, LDB3, DPEP2, OBI1, IRAK3, IL2RA, EPHA6, UBE2E3, TLR10, MPRIP, PCF11, CAPN15, PEX13, KANK4, PRPF40B, RS1, IL17B, GNB4, GFM1, LRRC41, LOXL2, UBE2QL1, HAS1, CERS5, FRMD7, MED23, ZFHX2, KLF17, ECI2, LDHAL6A, ALX3, ASTE1, TMOD4, GATA1, PRC1, FNDC1, SLC14A1, IGF2BP2, EIF4EBP2, HOXB3, FZD5, POGLUT2, VTI1A, KMT2E, HELZ, AKAP9, SRGAP2, FGF1, WDFY1, WFDC10B, CHRNB2, TOMM34, DPT, P2RX2, HDDC3, PLAC1, SMIM14, HYAL4, MYLK3, SERHL2, ADAM22, ZBTB7A, DNM1L, SULT2A1, TK1, DYNC2H1, ZFAND4, CETP, ODAD4, HOXC10, AP1S2, WBP1L, ZNF710, CD96, SPAG6, DMRT1, FLVCR2, ANKRD40, TREX2, KRR1, TUSC2, KASH5, TSGA13, RHAG, ADPGK, TRIOBP, AQP8, PINK1, TMX2, KRT26, FOXB1, FNDC5, CEP131, GCG, EFNA2, ABCA3, PPP1R1B, SHOC1, ANKRD12, AOX1, SLC22A11, CABYR, GUCY2F, GALNT2, MELK, SH2B2, LCTL, COG1, CILP2, MSH6, HNRNPAB, ACAT1, CALCOCO1, TTYH3, TRH, JMY, LBHD1, HCN4, TMEM222, PRR3, ARL14EP, R3HDML, MEST, THEM5, PCDH15, DNAAF5, CA3, RBMX2, ZPBP2, TTC1, ARPC5L, MANBAL, CPD, GCHFR, POPDC1, MTMR7, ENTPD7, TBXT, SAP18, RUMY1, SGTB, FAM184B, KRT12, PRKCH, ZNF716, GARIN5B, PYGO2, UMOD, RBAK-RBAKDN, CAPN11, RSF1, CDC123, ENTHD1, CELF5, MSL3, NLRP10, CASTOR2, TRABD, EWSR1, RAD9B, UBR2, VEPH1, LPIN2, CDIP1, MEMO1, RUMY3, C7orf57, TET1, CCNB2, STEAP1B, ITGAD, CBX7, ZNF536, ITGB7, SEMA6A, KCNH1, ACBD7, RELL1, TMEM39A, SP9, SPDYA, ALDH1L2, ATXN7L3, SLC35E4, YKT6, KIF3B, PCSK1, SCG3, ZNF625, CYP2F1, ZNF557, PCYT1B, PRAP1, SNX20, TUBB6, NDRG2, ZNF786, TEX22, STRN, TRPV5, PMEL, WASL, GLRA3, SKAP1, COL19A1, CCNF, PPP1R1C, TRPC7, BAIAP2L1, NCBP1, AUNIP, VPS13C, SPDEF, ACTR6, CEACAM19, SLC30A8, SMOC1, RAB2A, KCNG3, ANGPTL5, GNB1L, CMTM6, PYCR2, PXN, XKR7, SPATA22, SLC35D1, GNRHR, NDUFV2, GRB14, DIAPH3, BCAT1, CLUL1, TPX2, SPAG8, SNAP91, CXCL10, FOXJ1, EIF2A, CINP, GNA11, TP53RK, ZNF737, SPINK6, GOLGB1, CACNA2D2, CDH7, UBE2N, TOGARAM1, ADH7, STK17A, CDC73, FILIP1L, F2RL2, MRPS15, TMEM218, PSMA3, TBX10, DESI1, RNF11, TMC7, ZRANB3, FBXL16, VGLL1, SPSB1, NUP188, GLS2, BRDT, RTRAF, ZNF90, FXYD6-FXYD2, ARSF, MORC1, ZNF410, FEN1, ALX4, PTDSS2, HPCAL4, SYNPO2, PRSS57, KRT37, RANBP17, KCTD5, PLAAT5, GPATCH4, OIP5, DCBLD1, ISG20, UTP20, DNAJB1, PRSS3, CRYBA1, CT55, ZNF385C, YPEL1, LRP2, POLG, GNAS, STK40, GLA, TMPRSS5, PI4KA, MOCS1, LOX, CADM3, TRIM39, CBY1, ATP6V0E1, ACSM1, S100A7, VCP, FKBPL, PIP4K2B, RRAGC, MED29, C3orf18, CNKSR2, ATAD5, SELENOO, CYSRT1, ZNF570, NUP93, NBEAL1, MBLAC2, NFE2, ZNF652, PRRG1, SZRD1, ZNF513, RIC1, NSD2, PEBP4, CEACAM21, MYOM1, SNAI1, COPB2, CHRNA4, NRN1, FAM53B, TDRD6, ADAM21, ALPK2, PTGDR2, KCNJ6, ZC3H12C, DCAF11, SMLR1, TRA2A, SMTNL1, MAPKAPK2, MAPK4, ACBD3, CDK8, EXTL1, KDELR3, RGPD4, INTS6L, UTP25, RHOF, SNCAIP, BAG1, FPR3, KCTD20, EIF1AX, DNMBP, DTX1, PPAT, CBX1, EPHA8, CHIC2, SEC24C, ADCY10, SYNE3, NAP1L4, KIF2C, TIGD4, SYCE1L, TMEM223, METTL25B, FAM120C, ADRA1B, SULT1E1, LYSMD1, ADGRA3, TENM1, CPVL, EFR3B, FMR1NB, EPYC, GDF10, PPP5C, KCNIP3, ZNF850, CCDC71, PTCHD1, ZNF322, CD2AP, FBXO7, WNT3A, PCGF5, ATXN3, MS4A12, GPN3, TM6SF1, CPSF3, CCDC13, ANKRD34A, ACO1, AKT2, CHRM1, MTOR, CYP2D6, RAB32, OGFOD1, DHRS7B, RUNX1, BCL2, SLC24A5, TRIM26, CCDC134, EPRS1, B3GALT2, RHBDF2, STXBP6, SYNM, SPATA6L, RAB15, PNPLA7, GDPD1, CYP4Z1, EXD1, KMT2A, POLR3H, USP20, ASB5, RBP2, GTSF1, APAF1, FOXM1, SLC60A1, KRT75, ZWILCH, LDLRAD2, NCOA5, PCOLCE2, HTR3C, STYX, SERPINE3, RIPOR2, ARHGEF39, NAPA, KREMEN2, SCN2B, BRCA2, RECQL4, SMURF1, BCDIN3D, RGSL1, SMTNL2, KRT74, TUB, EMILIN2, PDE3A, LRRC74A, LRRC37A, SYT4, UHMK1, HOMER2, CENPS-CORT, CDC23, SNAPC5, VMA21, MESD, SLX1A, FBXO36, NAIP, GRM1, DEGS2, FRRS1L, MXD3, NOS3, FFAR4, LOC102724560, DSG3, CDKL4, ELMO2, ZFTA, FAM47E, GRAP, B4GALT1, SEL1L2, SPTBN5, SHCBP1, ZNF319, MTX2, TPO, CYP3A4, MAP3K20, MAK, FSD1, PPIC, FRG2B, IMPG2, SARAF, SNIP1, FUNDC1, PRRX2, NCAPG2, HOXC5, CLSPN, SLC4A9, GATAD2B, ETNK1, RNF138, C1QTNF6, SDHAF4, TMEM242, PCDH9, PNN, TDRD12, PADI4, EMC1, ZFHX3, KRT27, SYCE2, C1orf216, SLC25A16, IGSF6, ASB10, CTPS2, ERCC2, TPTE, EVI2B, SLC25A53, MYDGF, GINS3, GPC3, BAIAP2L2, REXO5, GPX8, HDHD2, FCMR, RTBDN, TRDN, ERAP1, GIGYF2, MAP3K12, PHAX, DPF1, HEPACAM2, SLC39A12, ZNF350, PRKCG, LMBR1, BRSK2, NDUFAF2, ARL2BP, DRG1, YJEFN3, PRTN3, PFDN2, C2, RAB22A, CXCR5, SYNJ2, RHOG, CD163, CEP76, TOR1B, AGBL5, LRRC2, ARSH, NPHP1, MBP, ATP1B2, LMOD2, HTT, ZNF492, CDC20B, AKAP6, VMP1, HAPLN4, MLANA, PAGE4, DOCK2, KLC3, TMPRSS15, HTR3B, ZFP82, TMEM250, RHOXF2, P3H1, CD70, CST6, HEATR1, SLC29A2, CR1L, ADAM17, CCDC183, REPS2, LEMD2, ABCB11, CACNA1G
